Gene lists read by software from the paper's tables and supplementary files (Rummagene). Names were converted to human gene symbols, whatever the organism studied; row order is not kept.

Genes (1728): ARMCX2, SLC5A12, DISP2, ZNF805, JAK2, SLC35E4, GSTM3, SYNRG, MGMT, DPYSL3, TENT5A, GBP1, HTR1D, POGLUT3, ANXA6, FUNDC1, SCN5A, MAGIX, COL5A3, ACSL4, P2RY6, RTN4RL2, ARHGAP42, RASSF8, PLBD1, PLAAT3, PTPRH, TAB3, B3GNT7, SYDE1, UTP14C, TXNRD1, UCP2, LPXN, RENBP, JRKL, CTSS, PLA2G4C, MTM1, TH, CAPN12, NUMBL, UTP14A, NT5C2, WIPI1, ULBP2, FOXL2, ZNF189, CCBE1, IRAK2, TSC22D4, TMEM35B, STK32B, FUZ, NOX5, ZCCHC24, NUCB1, BEND7, SHISA4, TNS2, P4HA1, NGFR, GBP6, CABP4, SDC3, ZNF680, CACNG7, TMEM74B, CCNL2, COL8A2, PLEKHM1, LONRF3, NRP1, FMN1, DDO, DNAAF19, WNT3, APOL1, TENM1, HELB, TUB, RORA, RGS4, IFITM1, LY75-CD302, ZNF517, P4HTM, MYPN, CSF1, SGCB, ADA, RNF144A, MGRN1, FPR1, SNCG, SERPINB9, SLIT3, ETNK2, LPIN3, EMP3, PANX2, TRPV4, SLC52A3, NRSN2, RPA4, TNFRSF9, SALL4, RAB4B, ZBTB18, ST3GAL1, SH3RF1, SEMA3D, TLR4, TREX1, MROH1, ITM2C, HMOX1, CDK17, CADM3, ZNF784, MID1IP1, IL4I1, GBE1, GYG2, ULK1, COX7B2, ANGPTL2, RNF130, SMAD3, ADAM23, NOS1AP, NOD2, MZF1, KIFC3, DGKG, APOL6, SH3PXD2B, PDIA6, CYB5R2, EIF4E3, DMXL2, LRRCC1, TMEM178B, LAMP3, OS9, TSPAN33, P3H2, KIF7, PRXL2C, ITGA7, IFI35, SWAP70, PLCE1, CA13, TGFBI, PTBP2, FYB1, ABI2, PLA2G15, EXOC6, MN1, PMEPA1, SMARCA1, TRIM21, COL5A1, H2BC21, RHOF, EPS8L1, MMD, MYL9, ADGRG1, ATP6V1E1, ZNF217, TCEAL4, DTX3, VCAN, RTP4, DHX58, HERC6, RBM24, COL6A1, CHD6, DUSP3, TLCD2, SPIN3, MMP16, ZNF267, ALDH1A3, SLC30A7, MICAL2, GPRC5B, ZNF160, ATP9A, KRT80, CD22, ARHGEF25, SLC41A2, AEBP1, DMWD, MYEF2, EDIL3, POU3F2, CD177, GREB1, MYO3B, IKBKE, GPR156, ZNF41, CTTN, VASN, GPNMB, TRMT2B, TP53BP1, SLC67A1, MAP10, AGFG2, UBA7, AP5Z1, SCCPDH, ETV7, MCTS1, MC1R, GPSM1, ZNF185, INSIG2, ORAI2, SPAG4, BEX2, SH3KBP1, PNMA8A, PLAAT4, ZNF507, GOLGA7B, GAL3ST4, PDIA4, TRPC4, MSRB3, LCMT2, TCF7, XYLT1, POLD4, MTHFR, CMTM3, BRSK1, RNF213, PINK1, NXPH3, WNT16, RCN1, MXRA5, ARHGAP29, IDUA, GPR173, SLC25A35, RPS6KA2, CSPG4, PGCKA1, VSIR, HHEX, EPHB2, CIB2, CACNG8, CNGB1, KCNC4, SYNPO, TMEM150C, ZBTB34, CLDN23, TCEAL9, GATM, ZNF747, GBP4, BORCS7, UNC13A, RAB31, TIMP1, EEIG1, PECR, MTMR1, MED14, C1QL1, LMAN2L, CALR, PLCG2, GLIS2, CBX6, CAMK1, FAAH, SAMHD1, PRKCD, SERPINB1, ITCH, FSTL1, CDC42EP5, RRAS, TMEM98, PRKCE, ATP6AP1, JHY, BID, ZNF467, ZNF195, ITGB3, TRIM68, KLHL23, FOXRED2, ALOX5, FICD, CERCAM, UPK2, TRAF1, DNMBP, SMOX, HSH2D, ARAF, SLFN12L, R3HCC1L, PLXND1, TMEM119, GCC2, PGAP6, CATSPER1, TMEM41B, MMP2, PSEN2, MYZAP, IGFBP6, KRT222, PAF1, GNG4, PATL1, VEPH1, COL9A3, PRRG1, IL11, PLEKHO1, CAVIN3, PTPRS, C11orf52, JAZF1, SIRPB1, TRIM2, STING1, ITM2B, EFEMP2, INSYN1, FLNB, AFAP1, NSUN7, SULT4A1, CLEC11A, NCSTN, FILIP1L, DENND4C, GALNT6, RFLNA, KLF11, SAMD11, ZDHHC2, NTRK2, ZBTB10, MCAM, SLFN11, ABTB2, FAM120AOS, PLCL2, PLA2R1, TBC1D9, ERO1B, TMEM245, RTL8C, TMCO4, PARP12, USB1, FNDC11, BIN1, ANO9, HFE, SGPP2, LMNTD2, ACE, KIF3C, KANSL3, CD8A, ORMDL2, SECISBP2L, BCORL1, CH25H, ZBTB37, ANKDD1A, B2M, FOXL1, LMCD1, EFR3B, XAGE2, EDAR, ADGRE1, SPPL2A, CCDC149, MMP17, PPFIA4, ONECUT2, PTPRE, UGCG, RBM47, H2BC12, MATN2, HTRA3, SSR4, NRCAM, BCKDHA, HTATIP2, DOCK3, RECK, CARD8, MINAR1, PLEKHS1, OLR1, GFI1, BRWD3, NDN, THY1, TMSB4X, DGAT2, POFUT2, WNT5A, PAPSS2, DTNA, DRC10, ZNF550, PODXL, MPPE1, PML, ADRA1D, RNF207, NLK, ENTREP1, ARSI, ARSA, PKN3, ADCY6, EGFL7, LRP1, KIAA0513, ZNF649, ACAA2, GLMP, SLC4A11, DNASE1L1, KIF21B, CARD6, LMO2, JCAD, PARP4, MFGE8, STYK1, SEMA3C, TMEM164, C1GALT1C1, BMERB1, MEGF6, LAYN, FMNL3, TMEM185A, CREB3L1, CCNE1, DIP2C, ZNF19, PLEKHH2, MYO7A, ITGA1, LY6D, HEG1, SCML2, ACHE, C19orf12, SAMD8, ACP5, FADS2, TMEM71, GNE, SEMA6C, EIF2AK2, ZNF275, EHD3, MACF1, IL6, CDKL2, PRTFDC1, SYN3, PEAR1, CELF2, ZNF629, PARP14, CYBA, BAMBI, SLC1A1, CXCL11, RNF157, LENG9, G6PD, DYSF, FOXO6, BTBD9, SYT11, TCEAL8, HIVEP3, MTARC2, TFE3, HOXD11, ACP7, TMEM200A, SIPA1, AGO4, PLAT, ENO2, LTBP3, PRKAA2, GALM, NUCB2, AGAP2, ADAM12, SIGIRR, NFE2L3, DOCK10, FGF2, EFEMP1, COL13A1, MARCHF3, TP53I11, PLEKHA7, RAMP2, GAS1, PALM2AKAP2, GYPC, TAF1, FAM171A1, PCGF2, SLC38A5, TNNI2, DNAAF11, BTC, RIMS3, KYNU, VSTM4, NCAM1, ST6GAL1, PEPD, HSD11B1, FAM20C, CPT1B, ZNF200, DPP4, PRDM1, ARMCX6, VSIG10L, GCNT1, AHRR, HAPLN3, DENND5B, ABCG2, CTSF, YPEL5, LIF, PCDHGA4, TMEM25, TTC39B, FHIP2A, HOXA13, SAMD12, AP2A2, MAGEA10, FBLN2, HAS2, PPM1H, HOXA4, GLIS1, ANKRD6, GPRC5A, CYP11A1, VPS18, OTULINL, STAT1, NAT1, ESM1, DNAJB4, STRIP2, PAPPA, KAZN, NR5A2, PLAC8, IGFBP4, SMPD1, SLC35A1, HOXC6, PCOLCE, DAB2, FRMD3, PLBD2, EPHB6, PRMT2IP, RPE, CRACR2A, TLX2, PTPRM, SPARC, LPAR1, PXMP4, HPS1, PLEKHF1, DNAI1, OPTN, TRPC1, CASD1, NHLRC3, SHOX2, ST6GALNAC4, SLC9A8, PSENEN, SPATA13, CMKLR2, ZNF214, ECHDC2, CREG1, ADAMTS7, NEIL1, HPS3, CYP7B1, ZNF319, MAG, GRB10, PPP1R3C, FBLIM1, NCALD, RUSC2, ZNF804A, PABIR2, CPA4, TANGO2, ZNF326, KIRREL3, RTL6, GLIPR2, SLC16A8, KIAA1549L, ADAMTS12, FAM117A, MAGEA3, EOLA2, MX1, VPS35L, ZNF75D, PYCARD, ZNF114, TNIP1, HOXC11, SLC29A3, HOXD10, RAPGEF2, CMKLR1, C1S, ACTN4, SIM1, ITGB2, DNMT3A, UPK3B, CEL, PDE2A, RCSD1, RRAGB, PHTF1, ZNF81, ADGRG3, MATN3, MAPK3, CPM, ATP8A1, MOXD1, PADI1, DUOX2, INHBA, TLCD4, GJA3, SPON2, ITGA11, CD68, ASS1, ARHGAP27, AMDHD1, CCDC9B, SCPEP1, ZEB2, BST2, GCA, MT1M, PDIA3, SPINT2, TNFRSF11A, CD59, FAAH2, SLC16A13, H1-2, GDPD5, ETV6, NCEH1, ETFB, SPIN4, NFKBID, RPN2, CD81, NRP2, TIMP4, CHIC1, FTH1, RIBC2, WDR45, C3orf18, OSCAR, PFKFB4, CBX7, KRT18, NEK3, DCAF8L2, PIGB, SRPX, ARNT2, PLAU, PLCB4, LRG1, FN3K, PPP1R3G, TAPBP, HYAL4, TSPAN14, PTGS2, FBN1, PBXIP1, EVI2B, RARG, MPP2, NAP1L2, VIM, CHST2, NUB1, RAG1, CPT1C, WIPF3, CPZ, IL6ST, IDS, ARL14, GARRE1, PCDHB6, SLC2A6, SLC7A2, OGT, C3orf62, NACAD, SRGAP2, GPC6, PRAF2, PCDHB4, SHKBP1, TSPAN6, POU4F1, PHF11, VPS9D1, CARD16, CEP19, EPS15, DDIT4L, TEAD2, MAPK11, MYLK, PRELP, TMCC2, TOX2, SLA, KDM6A, ARHGAP31, SNX8, CACFD1, STAT5A, ZNF365, RNF182, CRY1, NCF2, EEF1A2, ERCC2, SORL1, BLTP3A, HMGCS1, CATSPERT, FZD4, TMEM170B, PARP10, CDH8, TESK2, CDA, RNF111, SH3BGRL, RCN3, TBKBP1, ZNF224, HRH1, SLC37A1, CA8, ATP8B2, C20orf96, BLVRB, ZNF45, SPOCD1, NPL, TMEM8B, HOXB3, KAT2B, POU6F2, PLPP3, ACADS, WSB1, BCO2, YIPF6, FBXO17, SLC13A5, ZDHHC14, P2RY1, VANGL2, SYNPO2, INPP1, ELF4, TMEM171, FAM174B, ZNF547, MRAS, PDE4A, SSPN, MAP1B, SHANK3, SP100, HECW2, DENND5A, KCNQ4, ARHGEF10L, SERPINE2, HOXA5, NRIP1, OSMR, FAM167A, PORCN, RAP2C, CYP2S1, ZMIZ2, TFPI, STRN4, EEIG2, SLC16A7, PTPRR, TMEM273, GSN, ARMCX4, GRIK2, IL2RG, IFIT3, DENND6B, CCDC186, RAB8B, LRRN1, CASP7, PLEKHO2, ZNF469, KLK6, TRPM2, FOXQ1, KRT19, CHN1, ZNF579, GNG11, ERP44, ADM, CSGALNACT1, PLEKHG2, MT1E, ACACB, CABLES1, NUDT7, TNFRSF8, MYADM, ZSWIM9, HOXA10, SEMA4B, IFIT5, NTN4, CORO1A, GATA3, ZFP3, STXBP1, TTLL7, UNC93B1, ACOT11, MLKL, PCDHB8, RAI14, P2RY2, CFAP410, ELF3, PDGFD, B3GNT8, ZNF91, PKD2, LAMA1, MBOAT7, KDELR3, NCKAP5L, AOX1, P3H1, STBD1, GDI1, DNM1, NES, MGST2, CUL4B, MAMLD1, CCDC71L, LGR6, CHPF2, GPR150, IL1R1, KDELR1, MERTK, PCDHB7, PARM1, MAP6, CYSTM1, SELPLG, SGSH, ZNF641, CCDC8, BNIP3, TMEM44, FNDC4, TAPBPL, FANCF, ZNF225, NAGA, AGPAT4, IL13RA1, QPCT, PSMB9, NUP210, MAL, ZEB1, PGK1, CNTNAP1, ZNF280C, GLT8D2, C1QTNF1, ADAM19, GABRA3, F8, TRIM34, FRAS1, LAMP2, SP140L, SIPA1L2, EPS8L2, MANSC1, MRC2, ARSD, SH2B3, ILDR1, NXT2, HNF4G, NXNL2, DENND2B, SMIM10, C1QTNF6, PRICKLE3, AACS, SKAP2, TFR2, S1PR3, DNAJC6, PDE7B, MEDAG, RELB, HSPB8, B3GALNT1, AKT3, PRDM8, USP11, CCDC136, HELLS, LYSMD2, GRIN2D, NFKBIZ, ECH1, CCN4, RASA3, EDARADD, PRTG, FMOD, PDLIM1, ATP6AP2, BMP8B, IGF2, DMTN, SYT8, APLP1, SBF2, TBX3, PPP1R3F, MEIS2, TCIRG1, RIT1, NDRG4, RABAC1, TLN2, ZDHHC13, SPAG16, ZNF12, UNC13D, TNFRSF14, PTPN22, ZNF17, OSBPL9, UGGT2, MOSPD1, MUC4, AMPD3, ADPRH, ZNF230, LUM, TFDP3, ZNF792, PCDHA10, TNIK, USP18, TP53INP1, ARHGAP30, COL15A1, SEMA4C, SORBS1, G0S2, FAM219A, OBSL1, KANK4, L1CAM, CPNE2, SCAMP2, CCIN, CHRDL1, ZSWIM4, SRGN, TET1, PTGES, RTL8B, CALHM2, TRIM22, ARL11, RBM11, MDGA1, GALNT12, HVCN1, C1orf115, GRIPAP1, RBP7, HELZ2, SOX5, PAQR5, TRPM4, GPRASP2, ZNF207, TNFRSF11B, ZC3H12A, BAZ2B, ANO1, TSPAN2, CD47, ENOX1, ADAMTS2, PRKCQ, RARB, ATP6V0A4, VPS36, SCG5, KCNS1, ABCA1, IL7R, ZNF428, PARD6B, EPHA4, S1PR1, CNNM2, COL9A2, HEY2, PLCH1, SHISA5, HOXA7, VSIG10, JADE3, SYNM, ZNF827, NNT, CEP15, ZNF239, SEC16B, TMEM50A, ZNF662, NALF2, APOE, FNDC3B, PTX3, TUBB2B, HDX, ARHGEF26, MGAT4A, EPB41L1, SLC9A7, HMGCL, MYO5B, GBA1, P3H3, CSRP1, CLDN9, GFPT2, LOX, SRPX2, SERPINE1, ZNF92, RIPOR3, DCAF4L2, TSPAN31, CALCOCO2, SPTA1, TRIM5, MDK, HLX, IGSF22, UCHL1, FCGRT, ITGA4, TDRD7, EGFLAM, CD40, FGD1, SPMIP4, GPC2, GPR137B, APH1B, TPP1, SVEP1, ANXA8, TWIST2, COXFA4L3, KLRC3, OTUD1, ENG, ANKMY2, MAGEA12, COPZ2, ICA1, PHF12, TIGD4, MAGEH1, MBNL2, SKIL, SUSD1, HPCAL1, PLPP1, ARID5B, ADCY7, TNRC6C, FGF13, PPFIA3, STC1, IL18R1, PTGFR, FHL1, NPTXR, PDCD1LG2, NLRP1, WFDC2, ADGRB2, PLAUR, BEX5, KRT8, SIX2, BNIP3L, SIX5, FRMD4A, GGT1, FLNC, SPEF2, BEX4, SAMD9, LRRC61, SPOCK1, MAGEA6, SLC27A2, ARL14EPL, CYLD, ALDH2, HECW1, VLDLR, C1R, SEMA7A, SLC25A45, CRISPLD2, MARCKSL1, POPDC1, PAK6, PRSS23, SQSTM1, SEMA5A, PRKAR2B, TMEM219, DTX1, TAFA3, PCSK1N, GPRASP3, NKX3-1, THNSL2, LAMA4, USP25, TLCD5, TMPRSS15, CYP2J2, RPGR, GABRA2, PID1, NPTX1, PLOD2, GASK1A, AAMDC, GALNS, PTTG1IP, CACNB3, ZNF212, DDX60L, EBF4, TPST1, ADAMTSL3, SLC26A1, LIMS2, GRIN3B, ACOXL, PBX1, BMP1, CRABP2, CILP2, HDAC9, ANKRD1, SLC44A1, CPEB4, IL7, KCNJ12, C10orf90, PYGO1, PAX6, DCHS1, MAGED1, MYO15B, NOL4L, KCNMB4, RASSF4, RNF122, INPP5J, BCOR, MAGI2, MMP24, TMEM86A, PRRX2, HOXD13, PON3, DMPK, ISG20, KCNS3, DYRK1B, RHBDD2, ARMCX1, ABCB1, XAF1, HOXD9, FHL2, IL17RA, ZBED5, FAP, PCDHB12, COL1A2, PAK3, PLXNA3, ANKRD13C, PMAIP1, FMNL1, KPNA7, COL6A3, MLLT11, NEDD9, ADAMTS15, ZNF215, RPP25, NMNAT2, SFXN5, PARVA, CABYR, FGFR1, NCOA1, VPS39, CYB5B, TNS3, EHHADH, TIMP3, CYYR1, HLA-A, VWA2, PSAP, CRACD, DLG4, FYN, HOXA1, LYPD5, ROR1, DNAH5, UACA, ZNF226, PCDHB5, MYD88, MSC, KSR1, MYRF, LAPTM5, TF, FOXD3, CNTNAP4, PLEKHA4, CXCL8, PLOD1, ABCC3, TBX2, GOLM2, GPRIN2, MPP1, CEACAM1, ZNF264, IGFBP3, DOK4, THBS3, TNFAIP3, DYNC1I1, TGM2, SLC2A3, ZNF460, LOXL4, ARMCX3, OLFML2B, TMT1B, CAPN5, CYBRD1, NIPSNAP3A, PTAFR, ADGRL3, EFHD1, SPHK2, UBD, HMGN5, DNAJC22, OTUD5, FAM221A, WWOX, ZBTB33, POF1B, FMO5, PHYH, SACK1A, LPCAT2, TP53INP2, ZDHHC6, ZNF592, TGFB1I1, PDGFRL, MX2, ASPNAT, PDGFRB, BACE1, PDLIM3, RAB19, MAGEC1, SLC66A3, ACSL5, CC2D1B, RP2, PCDHB10, NSUN3, MELTF, TSPAN15, LCAT, RYR1, PPARG, IGFL1, IFI6, FADS1, HACD1, KDM5C, INHBB, EN2, LARGE1, MPP7, ZNFX1, PKNOX2, LSR, PLVAP, AKR1B1, NPR2, CMTM8, WASF3, TMEM169, ATP1B1, MVP, FAM241B, SERTAD1, ZNF182, CXCL1, PRR5L, TMEM67, MAOB, GLIPR1, IRAK3, CREBZF, GNAO1, GIPC2, TM4SF19, NRXN2, TMPRSS2, SLC30A4, BEST1, NECTIN2, ANKRD44, SMCO4, ENPP2, BEX3, CLGN, ECE1, TSC22D2, DDX53, DENND2A, ZNF780A, BEST4, SELENOM, GLCE, CEMIP, TMEM132A, HEXA, REEP2, PTPRB, MUC3A, GGT5, PYROXD2, NEO1, PMP22, FZD7, ZNF630, PDZD2, ATF7IP, NAV1, TMOD2, ROBO3, EPS8, TLE3, HNRNPH2, RNF24, TRIM62, PCDH17, LPCAT3, SATB1, CCDC69, FXYD5, RFTN1, GAN, WDR88, TRIM38, OLFML2A, NOTUM, TBC1D17, ITGBL1, SNX10, TNNT1, STRA6, SLC35G2, CCDC82, SLC13A3, SPRED3, SELENOS, SLC43A2, KCTD11, SYTL4, CTBS, SH3RF3, NPEPPS, PIK3AP1, SYT17, PCDHB16, LGALS8, NPBWR1, SEZ6L2, MKX, SYNGR3, TFRC, DAAM2, BEAN1, QSOX1, SEL1L3, B3GNT9, HLA-C, KPTN, TLR3, PLEKHG4B, BCL3, TLE4, IL24, KRABD1, MPDZ, FAM3A, CD274, FAM199X, ABCD1, SPACA9, KLHL4, SGPL1, MARCHF1, PREX1, MACROD2, DCN, FZD9, SHISA2, RND2, CCDC120, CTH, SIM2, IQSEC2, B4GALNT1, SLC44A3, PROB1, SH3BP5, F3, GSTM4, TSPYL2, CA2, ELFN2, GNB5, HOXB9, ATP2B4, STS, WDR44, SLC15A3, SPN, HPRT1, COX6B2, HERC5, SRRM3, PARP11, NEDD4, TMEM91, TMEM139, CPE, ZMYND8, EVC2, ATP6V0E2, DAGLA, EPHX4, CHM, SHC3, PDK3, CACNA2D4, TCEA3, PTPRJ, FKRP, PCDH9, TNC, PPP1R26, USP51, GCLM, STARD8, PLTP, WDR72, ADRA2C, PLD3, NKX6-1, HM13, KCNH1, GPR155, APBA1, MAGED2, COL6A2, PRSS35, OLFML3, MSRB2, HHAT, SYNC, THOC2, EIF5A2, BMPER, RAC2, SYNGR1, APAF1, ZNF518B, HLA-B, LACC1, MITF, COL3A1, SDC4, ZNF175, BDNF, PCDHB11, DHRS3, COL5A2, CASP8, GCHFR, TMEM87B, TEC, IL36R, TRIM6, UPRT, ICAM1, GJD3, ACP2, PGGHG, GYS1, DRAM1, LAPTM4A, COL1A1, APBB1, ARHGAP45, C8orf48, POPDC3, TIMP2, PKN1, ZNF385D, LTBP1, PTPRQ, TSKS, KITLG, ASTN1, PIM2, KIF12, PPP1R3B, SMAD6, ADGRF1, CES4A, SPATA6, SNTA1, KRT34, MAN2B2, ADAMTS5, MACROH2A2, CCDC97, LOXL2, FAM114A1, COMMD7, EPHA3, NPFFR2, ISG15, BSCL2, TUSC1, KIT, IFITM3, KDM3A, WHAMM, TRABD2A, FLI1, CSAG1, CCN5, CFAP54, SELL, NRIP3, RNASEL, GPR37L1, ATP7B, EPHA2, LIMD2, EREG, TUFT1, KL, ITGB7, GBP3, WTIP, ADGRF3, RBP4, COL18A1, PLEKHG4, BATF2, RBPMS, LEPROT, DUSP2, TBL1X, PHLPP2, MAF, DNAJA1, WIPF1, FOXC2, ZNF766, LIFR, FTL, ERP27, PAQR7, KIAA1614, DYNLT3, TRANK1, TSPOAP1, TRAM1, OCRL, EPAS1, ATOH8, GCNT4, TIAM1, SAMD9L, PKHD1, TIAM2, MEGF8, SLC12A8, MARCHF4, FCHO1, H1-0, TCAF2, TGFB2, IFT27, STX1B, PTGES3L, TINAGL1
Column: 41598_2017_19010_MOESM7_ESM.xlsx-Coding-Unnamed_24
Caption: for both p-values and q-values into protein coding genes (PCG) (Supplementary Tables 4A and **4B**)  Supplementary table 4B

Genes (1492): SLC26A2, NEU3, EEF2, UBQLN4, STYXL1, HAGHL, RBBP9, GLUL, NUDT6, DRG2, RPS6KA1, MRS2, BAIAP2, ZNF750, SGTA, SLC7A5, KCNE2, MPV17L2, MRPL11, MACC1, SLC39A3, PFDN6, DHX33, MFN2, CDK5R1, FSIP2, ECE2, HTRA2, PIGV, PTPRU, AQP1, RNF167, NPAS2, UBL5, ZFP36L2, METAP1, UBXN6, RNASEH2A, DQX1, TRMT1, UCK2, CDC42SE2, PABPC3, RPS2, ART3, NT5M, INKA1, SPC24, PUSL1, DUS2, SPRY4, NCAM2, ANK3, RPP40, MRPL13, LRRC28, AGBL5, PER1, NPRL2, PSMB6, SH2D3A, TRIB1, MED16, ZBTB24, NPM1, KRT6C, PERP, MYBBP1A, ENKD1, EIF2D, SESN1, FDXR, HIGD2A, CCDC77, SMARCA4, KCTD1, ASB13, RPL18A, MAPK10, ZNF777, INSR, CCNO, PTPN13, GJA1, C6orf136, TICAM1, EEF1AKMT1, ATG4C, SPRR1B, WDR74, OLA1, CYC1, DHRS7B, HDDC2, ABHD18, MCUB, PRKAR1B, EVA1C, HEBP2, MRPL32, GMNN, CHAC2, ADGRA3, ESRP1, GRK6, ZNRF3, PTTG1, H2AZ1, MTRES1, SERBP1, SMPD2, NFKBIL1, MACIR, OIP5, CENPH, UQCR10, TFB1M, CBR1, TMEM205, RSL1D1, IFRD2, TRIAP1, MECR, DBN1, AFAP1L1, PIK3R1, ARL15, TXNRD3, OSCP1, POLR2H, IGFL3, AKR1A1, DOHH, LRP3, KHSRP, TTI1, MICOS13, SLC27A6, CTDSPL, TXNL4A, SLC27A5, ATG4D, MEGF9, TMEM106C, CISH, ECI2, AGPAT5, B3GALNT2, CCSAP, GSS, RAP1GDS1, IL20RA, NFIC, POP1, SSBP4, FOXRED1, TAF9, RPSA2, ECHDC1, COX10, TTC13, MTNAP1, TMEM47, CUTA, PA2G4, CNOT6L, LMNB2, PHB2, FKBP5, SLIT2, CHCHD4, NSMF, TOMM34, MRPS34, NDUFS2, CASP6, AHCY, EIF2S2, DYRK4, OGFRL1, KDM1B, SERPINI1, PTPMT1, PITHD1, TNFRSF21, SLC25A11, KRT5, CHAC1, NOC2L, SF3B5, MRPS6, RABL6, PACRGL, EIF4B, QTGAL, NLE1, DNAJB1, DUS1L, MRPS33, RWDD1, ITGB3BP, DHTKD1, LDHB, TIMM10, GALNT18, SLC25A42, EIF4A1, GART, CYB5D1, PUDP, NDUFV3, PHYHIPL, TBCK, SURF2, WASF1, ENDOG, BCAT2, ACSS3, THOC6, GTF2H4, S100A14, UBA52, ENTPD1, RAE1, THAP6, HNRNPA3, RPLP0, ESRP2, AFG3L2, COL16A1, TEAD4, NELFCD, PTCHD4, MAD2L1, THAP4, KDF1, IL6R, PTRH1, WDR35, SH2D5, GEMIN8, CKS1B, SUMF1, FBXL15, AKNAD1, AP1AR, HENMT1, RPL10A, PACC1, IL12RB2, SCLY, THOC5, PDSS1, BACH2, MBD3, DYRK3, PYCR1, VGLL3, CHERP, VPS26B, SRA1, SLC30A5, CYP2U1, NLN, MAPKAPK3, TREM2, CD109, HINT1, DEPDC1B, PFDN2, PNPO, FARSB, RAPGEF6, FAM241A, ARRDC4, MCEE, TMEM256, MED26, MTERF3, TBC1D7, TIMM44, SLITRK5, CENPE, SLPI, HSF2, KLHDC3, PBX2, SLC25A33, TRAPPC4, SLC3A2, SMAGP, APC2, NDUFS3, OCLN, PRPF8, PTGS1, POLH, CATSPER3, FAM89A, ZNF502, CYRIB, SREK1IP1, DNPH1, MRPL34, WRAP53, DSCAM, LSM4, THNSL1, SH3D19, SOX15, RNF126, RPS6KB2, RPS4Y1, FDXACB1, PPOX, HSPD1, MRPL24, EIF3E, ZNHIT2, CARM1, TENT5B, RPA1, SLC20A2, NDUFAF6, MRPL2, XPO5, CCDC137, CHMP7, ZNF318, DCAF13, PPFIBP2, E2F2, ASPSCR1, LARP1B, YWHAE, VARS2, RPS10, GRAMD2B, ATAT1, NOP14, NDUFB9, PNPLA4, CCNF, DDT, FASTKD4, RNF125, ELP6, SMIM19, FBXO36, PELO, DCUN1D2, PPA2, PAPSS1, ARHGEF4, CFTR, DHPS, ICAM3, UQCC4, PLA2G4E, ILF3, MBLAC2, TFCP2L1, SAT2, MID1, PHF7, TRERF1, LNP1, ORC2, MANEAL, KNSTRN, TBP, DENND1A, SLC25A15, NTN1, NUP160, FZR1, RILPL2, MRPL38, MLLT1, PSAT1, TTYH2, RPS24, KLF16, MIF, UBE2G2, FARS2, RPS27A, C4orf36, PEMT, RANGRF, ZNF771, ATP5F1C, DPM3, MEX3A, CTU2, GRIN3A, TUFM, ATP5MF, RNF39, RAB3IP, NSA2, TIMMDC1, TADA1, EIF3L, ENTREP3, TSR1, LRRC45, CD320, HADH, METTL8, STRAP, NUP43, UTP15, NAXE, MEA1, UNC5CL, CBY2, TLCD3A, DUS3L, HSD11B2, CAMKK1, VPS25, GUF1, SLC35D1, FDX2, EME1, CAB39L, PLXNB1, SLC22A23, LYRM4, MTCH2, EEF1AKMT3, RPL17, SNRPE, KRT14, PHF10, SDAD1, LRP11, SLC9A9, ST3GAL3, YIPF2, CLPP, TUBE1, NIT2, COQ3, CC2D1A, MIPEP, ANKRD50, CNNM3, LSM7, ALKBH2, F2R, KLHL13, BOP1, CBX2, ANKRD16, DCPS, GUCY1A1, FGFBP1, DISP3, ADSL, DPM2, R3HCC1, RXRB, RPL6, GCAT, GSTCD, MCCC2, C9orf40, TMEM267, RILPL1, SWI5, SLC19A2, SERPINB5, MFSD12, KATNA1, ZNF77, DDTL, UGT1A6, RAC3, EEF1E1, MRPL10, DCXR, POLR3G, ZNF844, ADCY9, LONP1, ZSCAN12, MRPL3, CPLX1, NDC80, ABCE1, RFX2, ABHD10, MRPS10, PCDH18, MORN4, FAM216A, RHOD, RPL34, COX8A, SLC25A39, PSPH, C19orf53, PGAM5, SGCZ, AIRIM, RMND1, TRMT10A, CENPA, PNLIPRP3, MEX3D, ODC1, CYP27B1, CENPW, CROCC, FKBP4, SCD5, MRPS27, SACK1G, GPSM2, KRT86, ACTR3B, PARVB, INTS5, HES7, YTHDC2, NDUFB10, SPRR2D, PAXX, USP53, CIRBP, SCFD2, PTP4A3, CLMB, POLR2D, RAVER2, LYPLA1, ERVMER34-1, RRP36, MINK1, DYNC2I2, NUDT16, NTPCR, FAM162A, GTSF1, CERS6, KIF20A, MEIS1, PRSS12, ADAMTS9, TBCD, RPL9, ESR1, CCNA2, DDIT4, DLK2, NDUFB7, PNPLA6, SPRY1, MRPS2, DCUN1D4, RCC1, ISM1, KCNQ5, PEG10, PBK, MRPL16, MCC, ATAD3A, DCUN1D5, ENTR1, ISOC1, NRIP2, ILF2, MRPS25, ATP5ME, PACSIN3, LAPTM4B, TOP6BL, HGH1, AP1B1, CDC20, CERT1, PFKM, HMG20B, ASF1A, NTMT1, STK11, HARS2, METTL21A, HAP1, IMP4, KIAA0753, RPL13, C1QBP, SSBP2, F12, PEX16, NFIX, TUBB, DDX31, KIF9, ARSK, ANAPC15, RRM2, LPAR2, ZNF496, ZNF692, KRT16, SYTL3, ZNF232, PDXP, OXNAD1, ACAT1, WDR5, PGAP1, RAET1E, NTHL1, YARS1, ZHX2, SLC25A19, RPL13A, PLA2G12A, LARS1, REXO1, ANO8, EPRS1, TRAP1, RAP1GAP2, ARRDC1, ARRB2, SNX24, ABLIM1, FAM53B, MTX1, GRPEL1, CCND2, LIAS, ISG20L2, PEX5, TLL1, RNF144B, TMCC3, SH3TC1, COX7C, WHR1, RRP9, SGMS2, PMS2, DSP, NDUFAF5, DIMT1, LRRC8E, MRPL4, PEX5L, ATP5MC3, CA5B, SERAC1, ASAP3, TRAF3IP2, EXOSC4, DSC3, CDC25C, ATP5F1B, SSRP1, NCLN, POLR1D, MRPL18, PSRC1, REEP4, PDAP1, IVL, KCNG1, CCT7, IMPDH1, COPS7A, KLHL29, GLOD4, URB1, CPPED1, C10orf95, SAC3D1, MYBPHL, AKR1D1, PPIL6, SH3RF2, ACSF3, CCSER1, THOP1, RAPGEFL1, STAP2, KLHL8, GRAMD2A, LMNB1, MPRIP, RRP1, RPL14, EBAG9, HSD17B1, KREMEN1, SERPINB7, XK, FOXF2, ERV3-1, MND1, GEMIN5, EMP1, SIGMAR1, GSTP1, MRPS7, RANBP3, SPRN, TIMM13, MRPS18A, HSPA4L, CCDC71, UIMC1, POP5, KIAA1191, ELOVL6, MBP, HDAC3, DHODH, ARTN, PRDX2, GPD1L, RAET1G, HOMER3, SHROOM3, MLLT3, NDE1, EIF2B3, HSPA4, HOOK1, HMOX2, SHMT2, IMP3, TOMM22, TROAP, MRPL35, BRIX1, MAN2A1, YRDC, MATR3, PM20D2, MYO1D, HDGFL2, RPL36, POLR2E, NF2, HAUS8, MRPS26, SNAPC2, ADAD2, MKKS, NNMT, RABEP1, MPP3, NAA11, MARS2, NT5C, GHR, SLC6A9, RABEPK, SEC24B, CAMK2D, SLC9B2, TRNP1, ARSJ, GET3, DPCD, ZGRF1, GNA15, PEX7, RPL23, LRRC34, MRPS18B, NELFA, KIAA0040, RPAIN, ISCU, PDE5A, ZNF706, NUBP2, GCLC, KYAT1, SFRP1, FIP1L1, GCDH, TTLL12, LARP1, OARD1, LARGE2, FAM174C, ATP5PO, TOMM6, ANKH, POP7, SENP3, CAD, NDUFA7, SACK1D, SNU13, S100A16, GPN3, CYB5R5, PYM1, RBM15, STX10, TACO1, VDAC3, TIMM29, MPC1, PAAF1, GATB, PIN1, COL4A1, RAB4A, NOC4L, FOXP2, GADD45B, CYB5D2, NDUFA13, ZBED3, TLE1, ANP32B, HYAL2, BUB1B, SH3GL1, KRT6A, KLK14, TBC1D16, MICAL2, TBPL1, ZNF695, NUP88, TMEM45A, UPF1, NR1D1, NSMCE1, MTX3, NOA1, ATP6V0B, SESN2, GOT1, GRB14, GOT2, EXOSC8, SNRPD1, CHEK2, PPARGC1B, ARB2A, OSBPL1A, COPS3, CAMKMT, ATRIP, PIF1, TARS2, MCL1, THUMPD2, TCEANC2, TAF11, CLTB, TRAF3IP3, YARS2, SLC18B1, RIDA, MACROH2A1, APTX, FEM1A, CCT3, WARS2, AASS, PIGL, STK3, SMIM20, C6orf47, MTO1, HMMR, PIK3R2, KRTDAP, ZMAT3, MOCS2, SLC6A15, INHBE, NFIA, RHBDD1, ANKRD39, CCDC51, PTK7, SLC25A3, ECSIT, ARV1, EIF1AX, SDR16C5, EFNA3, TRMT112, GFUS, SAA2, DCAKD, AIMP1, IL18, FZD6, TOMM20, MARVELD2, KRT17, ITGA10, MARK1, MRPL43, ZNF32, SUPT3H, MBD2, GEMIN6, JTB, CDC34, PAK1IP1, EPS15L1, JPH2, GEMIN4, ELAC2, PSMG3, BTF3, SOCS7, METTL2B, USP46, RAB3A, GLUD1, MTHFD1L, NOB1, AARSD1, PDLIM4, PALM2AKAP2, ERAL1, LDB1, ATP5F1D, TMEM161A, CTXN1, CYP1A1, ANGPTL6, ALDH7A1, SPRR2E, DHRS13, FAM53A, NUDCD2, BANP, CBX8, ME2, RBBP4, PANK3, MPST, NEIL2, SRSF7, IMPACT, TDRP, KCTD15, MVK, ITGAE, S100A2, DPH5, SFXN2, PPP1R14C, PRDM5, MTIF2, ABT1, NDUFAB1, SLC10A6, ACOT7, IPO11, PDPN, BOLA1, PET117, TIFA, ANKS6, GAB2, RIOK1, PCSK9, THAP3, FANCE, GABRG2, GRPEL2, PSMB1, PIAS4, EIF3C, DBF4, NBEAL2, KIF1C, MCOLN1, ASNS, TET2, MVB12A, CAMK2B, MREG, AP1S3, ARFGAP2, BNIP1, RAB38, CALML4, RSAD1, PDCD2, SERINC5, TSPAN18, NUCLEOLIN, PRKX, NDUFV1, SHMT1, SAPCD2, VGF, ETF1, GPR19, CACTIN, TRAIP, APRT, C4orf33, FBXL16, NR2C2AP, LIMK2, RRP1B, PPIL1, CBY1, ALKBH3, TTC12, F2RL1, SEC22C, RPL27, NPM3, GMCL1, BTF3L4, PCDH11X, NOTCH1, REEP6, SLC38A1, SRM, AZGP1, RHCG, TBC1D30, IARS1, TTC19, PEBP1, C1orf74, GTPBP3, HOXD8, SAMM50, CCDC125, NAPRT, RGS10, SDHAF4, NUPR1, RPUSD3, SIAH2, NDUFA2, WRAP73, TRIR, TXNDC5, FLAD1, NME1, C12orf60, TDP2, EDN1, EIF3H, GPANK1, DCTPP1, DDX49, TTC1, SACK1B, NARS2, LRATD1, MDFI, SIRT5, RGS2, ZNF300, POLR1B, TRAPPC5, THOC3, AURKB, MPV17, RPL15, METTL23, PRPF4, PMS1, STK32C, MTERF4, SCLT1, MFSD6, MRPS23, STOML2, SYBU, C17orf75, TFAP4, ACY1, GRHL3, MRPS30, PTMA, FOXO3, EMC6, PKP2, NOL11, HSPA9, HOMER1, CTSC, SRGAP3, HMBS, CEBPA, B4GALNT4, TRAPPC2L, POLR1C, PRR7, ANKK1, FAAP100, PIK3CB, INTS12, NOLC1, ZNF415, WDR18, SFN, RNF212, ZNRD2, SOX2, SH3YL1, WDCP, TOX, YDJC, EBNA1BP2, FRMD4B, KHK, TPRN, TERT, RTN4RL1, ACOT13, DSCC1, UQCRC1, MRM3, MMRN2, CSKMT, PCCB, MICA, KEAP1, STEAP1, BTBD2, NDUFS4, MYC, KXD1, SLC25A27, SLC25A10, ZMAT5, SAMD13, ALKBH7, ASPHD2, IRF6, CTNS, UNC119B, PPAN, BCAT1, C11orf71, TOM1L2, NRARP, GCSAM, EIF4EBP1, SMARCB1, KRI1, ZNF57, BICRAL, HAX1, GAL, KLHDC8B, COQ8A, RASIP1, POLR1H, TYK2, BCS1L, NDUFS8, CWC27, JADE1, MRPL36, MAP7, COL12A1, MRRF, CNTN1, GADD45GIP1, EEF1B2, WDR12, LPAR3, TTLL11, LYAR, SLC29A1, HIP1R, PLD6, HTRA1, AOC2, PNPLA5, MRPS9, HMGCR, UQCR11, ARMC6, KANK3, PINX1, QRSL1, AMD1, LETM1, SLC19A1, PMPCA, BABAM1, MAK16, NR3C2, PHACTR3, CMSS1, FH, CKMT1A, KYAT3, GIPC1, CSTA, BUD31, SLC2A12, INTS10, TBC1D14, KLRG2, RPL31, CDS1, SKP1, BZW2, FNTA, KCNB1, TP73, SEMA3F, CDC42EP1, TCF3, PRPS2, KLHL18, JUP, SRXN1, MISP, GLUD2, ACSBG2, PRADC1, SLC5A6, SAMD1, NME2, DDX3Y, SBSN, TRMT11, ABCA12, RASSF9, PHTF2, TOP3A, EIF4E, KLK7, PCMTD2, CDYL, TYSND1, TECR, PHB1, TIMM21, SKP2, PAMR1, CIMIP2B, RPL29, ATP6V1E2, TIMM22, COPE, FAM181B, PKP1, PDP2, SFXN4, METAP2, MSH5, UBE3D, MRPL14, VSNL1, RPS14, AFG1L, PRELID1, C19orf25, MOCOS, E2F5, SDHAF3, COQ4, CSK, CCDC124, MPZL3, ZCCHC7, ANKRD22, GPT2, RPL3, ATXN7L2, ZNF391, FAM32A, NAA38, EVI5L, MRPL12, TNFRSF10A, NDUFS7, RTKN, INTS13, ATP5MC1, SPP1, RPL7L1, PRR15L, ADISSP, SELENOI, SPRR3, RPUSD4, RFC4, RBM8A, KARS1, CYB5R1, EXPH5, DCAF15, RPP21, POLR1E, DDR1, WDR46, HEXIM2, PDSS2, POLRMT, MRPS15, RWDD2A, RNF145, EIPR1, MRPL30, MRPL41, NHSL1, EIF5A, CBR4, FBXW9, FGFR4, RAD23A, ATOX1, CA12, PRMT3, TMEM63B, ALDH1A1, UPP1, KLK5, ZCCHC4, NDUFS6, SETD4, TEDC2, TXLNG, PPP2R5D, GCFC2, WDR36, ELP5, COA6, RPL8, KPNA2, CFAP36, GPR87, LIPT1, METTL2A, PITX2, RAN, TMEM134, MED11, RAPGEF5, TOB1, BDH1, EXOSC9, PCYOX1L, IMPDH2, HSD17B8, NDUFS5, SMIM3, MTG1, HACL2, OXCT1, CCHCR1, PRSS8, TRMT44, ANKRD13B, DDIAS, LTA4H, SLC33A2, CNKSR3, BYSL, ZNF561, GAR1, NUDT12, TATDN3, ADCK2, LYRM7, ZNF598, OXLD1, CUL7, UQCRQ, PLK1, PDCD4, OSER1, FGFR3, CHSY3, CCDC86, MRPL58, MLST8, WNT10B, TOMM5, FKBPL, TCP1, RPE65, PI3, GFOD1, NDUFA11, COASY, PARS2, LSM2, XBP1, MRPS21, COL2A1, RTN4IP1, PGLS, ATP5PB, NDUFAF8, TAF5, CASTOR1, HARS1, TCOF1, EIF3G, HES2, PLEKHJ1, MRPL45, THEM4, ADAT2, NUDT2, ELOF1, MCAT, NT5C3B, DUS4L, ADH5, NOP16, TRIM7, METAP1D, EEF1G, WDR83OS, WDR83, CCDC25, ANKRD65, DOT1L, STEAP3, PDHA1, UST, MTUS1, RASL11B, ADGRL2, WDR3, MRPL37, RUVBL1, RBFA, SPRY2, MTMR4, COX4I1, STAC, FARSA, CCNB1, TMEM183A, ABCG1, RACK1, RIOX2, YJU2B, GLE1, DEF6, CDC37, EEF1A1, FBRSL1, CTNNBIP1, CHCHD6, LSM10, LAD1, RPS15, TOMM70, TFAP2A, SLC7A11, TONSL, KIF2C, EPN3, METTL16, LRP4, LRFN4, TIPE1, CBX4, KIF22, TMEM129, UBE2G1, DACH1, TSEN54, AP3S2, ZBTB9, DSG3, ZMYND19, RPS6, OLFM4, BCL7A, UBXN2B, GALNT5, TAF7
Column: 41598_2017_19010_MOESM7_ESM.xlsx-Coding-Unnamed_26
Caption: for both p-values and q-values into protein coding genes (PCG) (Supplementary Tables 4A and **4B**)  Supplementary table 4B

Genes (59): ZBTB2, SPECC1, HR, ELAC1, ARL4A, NCDN, ZNG1E, PDE12, PCDH1, ACAT2, MNT, ZSCAN25, ELAVL2, DHCR24, EPPK1, NR2F1, FBXL14, DUSP4, IRX3, LRRC7, ZNF408, SLC4A2, SPAG1, SYT12, CYSRT1, SUGP1, ZNF668, NBPF9, RASEF, PRICKLE1, IRF1, ZNF551, SQLE, CLP1, TP53I3, ZNF557, OASL, PPP1R10, NCOA5, APOL2, PRR15, MEF2C, ZNF35, FASTKD3, IPPK, RIPK4, WDR81, TMED7, TIGAR, DPYD, ZNF503, KLF5, CAMK2N1, FASTKD5, ITGB8, ANAPC2, REPIN1, CMPK2, TRPV6
Column: 41598_2017_19010_MOESM7_ESM.xlsx-Coding-Unnamed_38
Caption: for both p-values and q-values into protein coding genes (PCG) (Supplementary Tables 4A and **4B**)  Supplementary table 4B

Genes (11): ICAM5, ICAM2, MAGEA4, LCN2, IL36G, ZNF385B, C15orf62, MME, RGS14, PDZK1IP1, USH1G
Column: 41598_2017_19010_MOESM7_ESM.xlsx-Coding-Unnamed_40
Caption: for both p-values and q-values into protein coding genes (PCG) (Supplementary Tables 4A and **4B**)  Supplementary table 4B

Genes (38): KCTD1, PABPC4L, CDH4, ZBTB24, SHROOM3, ADGRL1, GJA5, PDPN, SULF2, EEF1A1, ZNF502, CXADR, FGD3, TRIM29, ANKRD2, ERRFI1, VGLL1, HMGCR, STAC, RSAD2, GRHL2, TRIM16, ADAMTS9, ASPSCR1, MFSD6, CACNG4, SLC6A6, SCNN1A, SFRP1, MVK, SLITRK6, SCEL, DUSP10, PKP2, BAG1, SNX18, TSPAN18, MAGI1
Column: 41598_2017_19010_MOESM7_ESM.xlsx-Coding-Unnamed_42
Caption: for both p-values and q-values into protein coding genes (PCG) (Supplementary Tables 4A and **4B**)  Supplementary table 4B

Genes (28): FGF13, CAMK1, ERFE, BATF2, IL24, MYOM3, H1-2, RIMS3, MDK, CSF3, SRGN, GASK1A, IL13RA2, FBLN7, SCG5, IL1B, PPP2R2C, DKK3, POF1B, FES, SHROOM4, TMEM74B, PCDHB6, CXCL11, SMO, APOE, NALF2, G0S2
Column: 41598_2017_19010_MOESM7_ESM.xlsx-Coding-Unnamed_44
Caption: for both p-values and q-values into protein coding genes (PCG) (Supplementary Tables 4A and **4B**)  Supplementary table 4B

Genes (14): KREMEN2, IL12RB2, PRSS12, TXNIP, SLC16A14, ITPRIPL1, ESRRG, CXCL10, P2RX5, PPM1J, KRT6B, DMBT1, BTG2, IL1RN
Column: 41598_2017_19010_MOESM7_ESM.xlsx-Coding-Unnamed_46
Caption: for both p-values and q-values into protein coding genes (PCG) (Supplementary Tables 4A and **4B**)  Supplementary table 4B

Genes (122): NEDD9, ZNF180, ZNF880, AGFG2, PODXL, SERPINB8, ZNF114, MRTFA, PHLPP2, INHBB, KANK4, FARP1, ANK1, CMKLR2, PPARG, TP53I11, CARD11, TFAP2C, ZNF628, CDH11, HSD11B1, PRAG1, SLC24A3, NYAP2, KLHL4, GPRC5B, NOTUM, EPB41L3, CCDC69, ARHGAP42, CARD6, PAK6, INKA2, ADAMTS16, PI4KA, SLC29A3, HMGCS1, TMEM204, C8orf58, EDIL3, RPA4, MAOB, TBL1X, DNAJA1, FOXF1, RPS6KA2, STC1, KCNJ15, PRMT2IP, PLPP4, UPK2, BHLHE41, SERTAD1, KRT19, LAMA1, IL1R2, MSC, GPRC5A, EPHA2, RGS4, GRB10, EDAR, COL1A1, LAPTM5, ADAMTS12, TLR4, PLEKHA7, ABCG2, SEMA5A, TRIM58, STS, TMEM97, ZNF45, SLC35F6, SGPP2, PARD6B, ACOT11, CABLES1, GOLGA3, MAL, ZFR, PLAAT3, SNAI2, GATA3, EPHA3, ARHGAP45, EGLN1, AP5B1, CCDC120, FGFR1, GALNT6, EFHD1, TIMP3, TNFRSF9, CALHM5, TRIM24, UNC13A, PCDH9, RBM3, ZNF521, ARHGEF11, NRP2, ZNF703, URGCP, ALG13, NOG, RHPN2, TNS3, ROR1, ACSL5, MICALL1, FAM13B, XYLT1, EEF1A2, CHN1, PLCG2, LGR5, KITLG, ADAMTS5, ADAMTS1, P2RY2, RASSF7
Column: 41598_2017_19010_MOESM7_ESM.xlsx-Coding-Unnamed_48
Caption: for both p-values and q-values into protein coding genes (PCG) (Supplementary Tables 4A and **4B**)  Supplementary table 4B

Genes (19): SAT2, QPCTL, KIAA1958, MTMR11, NFS1, RMND5B, XYLT2, LOXL4, ALOX15B, SIL1, NUBP1, MMP15, ABTB1, CCDC107, SMYD3, ECE2, ZNF581, ZFYVE19, RGL2
Column: 41598_2017_19010_MOESM7_ESM.xlsx-Coding-Unnamed_54; 41598_2017_19010_MOESM5_ESM.xlsx-q-values-Unnamed_19
Caption: for both p-values and q-values into protein coding genes (PCG) (Supplementary Tables 4A and **4B**)  Supplementary table 4B

Genes (77): DPYD, ANKRD2, TRIM16, SERTAD1, LAMA1, TIGAR, TP53I3, LAPTM5, RPS6KA2, ZFR, KCNJ15, STAC, GOLGA3, GATA3, FGD3, ZNF408, DUSP10, ADAMTS5, NYAP2, ANK1, SPECC1, PDE12, MAOB, STS, ZNF502, EPHA2, ZNF35, INKA2, MAGI1, UNC13A, PAK6, IRX3, TIMP3, FASTKD3, GALNT6, MAL, SERPINB8, CARD6, ZBTB24, ZNF557, CLP1, IPPK, PABPC4L, CABLES1, RGS4, NR2F1, AP5B1, PRICKLE1, EPB41L3, OASL, ACAT2, ZNF521, FASTKD5, SGPP2, PODXL, DHCR24, CCDC120, APOL2, GJA5, CDH11, RASSF7, TRIM24, ITGB8, DNAJA1, RHPN2, ZNF503, SPAG1, MEF2C, ZNF551, TMEM204, ZNF880, TRIM58, ACSL5, MNT, ABCG2, KLF5, TLR4
Column: 41598_2017_19010_MOESM7_ESM.xlsx-Coding-Unnamed_56
Caption: for both p-values and q-values into protein coding genes (PCG) (Supplementary Tables 4A and **4B**)  Supplementary table 4B

Genes (13): GASK1A, ESRRG, DKK3, ICAM2, MDK, SMO, ITPRIPL1, ICAM5, TMEM74B, FGF13, SLC16A14, MAGEA4, MYOM3
Column: 41598_2017_19010_MOESM7_ESM.xlsx-Coding-Unnamed_58
Caption: for both p-values and q-values into protein coding genes (PCG) (Supplementary Tables 4A and **4B**)  Supplementary table 4B

Paper: PMC5792437 (part 7 of 66)
